Paper: PMC10011423 (part 7 of 7)
Gene lists read by software from the paper's tables and supplementary files (Rummagene). Names were converted to human gene symbols, whatever the organism studied; row order is not kept.

Column: 42003_2023_4623_MOESM7_ESM.xlsx-Syncytiotrophoblast-Gene
Caption: same genes could be upregulated across several cell types of a similar lineage. All 38,**4**  Supplementary Data 4
Genes (951): A2M, A4GALT, ABCA3, ABLIM3, ACE, ACKR3, ACTA2, ACVRL1, ADAM15, ADAMTS12, ADAMTS18, ADAMTS9, ADAMTSL3, ADAMTSL5, ADCY3, ADCY4, ADCY5, ADCY9, ADGRA2, ADGRB1, ADGRF5, ADGRG6, ADGRL2, ADORA1, ADRA2A, ADRB1, AEBP1, AFAP1L1, AFAP1L2, AFDN, AFF2, AGRN, AGTR1, AIF1L, AJUBA, ALKAL2, AMOTL2, ANAPC13, ANGPTL2, ANKS1A, ANO6, ANXA3, AOPEP, APCDD1, APLF, APLN, APLNR, APOLD1, APP, AREG, ARHGAP29, ARHGAP42, ARHGAP44, ARHGAP6, ARHGEF12, ARHGEF15, ARHGEF16, ARHGEF17, ARHGEF26, ARL16, ARL2, ARL6, ARMCX2, ARMCX3, ARSI, ASPA, ATN1, ATP5PF, AXIN2, B4GAT1, BAD, BAMBI, BCL6B, BCORL1, BEND7, BEX3, BEX4, BGN, BICD1, BMP4, BMP6, BMPER, BMPR2, BNC1, BRD3OS, BST2, BTBD3, BTNL9, C11orf86, C17orf58, C1QTNF6, C1QTNF7, C1orf115, C1orf54, C2CD4B, C2orf72, CA4, CABP4, CACHD1, CACNA1D, CADM1, CALD1, CALHM4, CALHM5, CALU, CASKIN2, CAV1, CAV2, CAVIN1, CAVIN2, CAVIN3, CCDC102B, CCDC106, CCDC148, CCDC188, CCDC3, CCDC68, CCDC85A, CCDC85B, CCDC85C, CCDC92, CCM2L, CCN1, CCN2, CCND1, CD151, CD200, CD248, CD300LG, CD34, CD46, CD81, CD99L2, CDC42EP5, CDH13, CDH5, CDH6, CDYL2, CEACAM1, CENPB, CEP68, CETP, CFAP92, CFH, CGNL1, CHAT, CHRD, CHRM2, CHST14, CHST3, CHURC1, CIPC, CIROZ, CITED1, CLDN5, CLEC14A, CLEC1A, CLEC3B, CLEC4M, CLIC5, CLIP2, CLIP3, CMKLR2, CMTM8, CNKSR3, CNN3, CNOT12, CNPY4, CNTN4, CNTNAP3B, COBL, COBLL1, COL15A1, COL18A1, COL1A1, COL1A2, COL27A1, COL3A1, COL4A1, COL4A2, COL5A1, COL5A2, COL5A3, COL6A1, COL6A2, COL6A3, COL6A6, COLEC10, COPG2, CORO6, COX4I2, COX6C, COXFA4L2, CP, CRABP1, CRABP2, CRACR2B, CRH, CRHBP, CRIM1, CRIP2, CRMP1, CRYBB3, CRYBG3, CSF1, CSH1, CSH2, CSHL1, CSPG4, CTDSPL, CTHRC1, CTNNBIP1, CTSO, CTTN, CUEDC2, CUL7, CX3CL1, CXCL14, CYB5A, CYGB, CYP11A1, CYP3A5, CYSLTR2, CYTH3, CYYR1, DAAM2, DAB2IP, DACH1, DACT2, DAG1, DBN1, DCHS1, DCLK2, DCLK3, DDR2, DEGS1, DENND2A, DFFA, DGKG, DGKH, DIPK1B, DIPK2B, DKK3, DLC1, DLK1, DLL4, DMAC1, DNAH2, DNAJC22, DOCK6, DOCK9, DOK6, DSP, DUSP7, DYNC1I2, DYNLT5, DZIP1, EBF1, EBF3, ECSCR, EDN1, EDNRA, EDNRB, EFCC1, EFEMP2, EFNA1, EFNB1, EFNB2, EFNB3, EGFL6, EGFL7, EGFLAM, EGLN1, EHD2, EID1, EMILIN1, ENDOD1, EOGT, EPAS1, EPHA7, EPHB4, EPN2, ERG, ERLIN2, ERO1A, ERRFI1, ESAM, ETV4, EXOC3L1, EXOC3L2, EXOC3L4, EXOC6, EXT2, FABP4, FADS3, FAIM2, FAM107A, FAM13C, FAM162B, FAM167B, FAM174A, FAM184A, FAM219A, FAM241A, FAM89A, FAT1, FBLN2, FBN1, FBXL7, FCGR2B, FERMT2, FGF8, FGFR3, FILIP1L, FKBP10, FKBP14, FKBP9, FLI1, FLT1, FLT4, FMOD, FOXD1, FOXF1, FOXF2, FOXS1, FRMD3, FRZB, FSTL1, FZD1, FZD4, GAB1, GABPA, GALK1, GALNT15, GARRE1, GATA2, GATA4, GATM, GBP3, GBP6, GCM1, GCOM1, GFOD2, GFRA2, GHR, GIMAP1, GIMAP6, GIPC1, GJA4, GJA5, GJC1, GNA11, GNA14, GNG11, GPC4, GPIHBP1, GPR20, GPR4, GPRC5B, GPRC5C, GPX8, GRB14, GRID1, GRIK2, GSTA3, GUCY1A2, GUCY1B1, GUSB, H2AJ, HACE1, HAPLN1, HAS2, HBA2, HBB, HEATR4, HECW2, HES1, HEY1, HEYL, HGF, HID1, HIF3A, HIGD1B, HIP1, HOXA11, HOXA13, HOXB7, HOXD8, HS3ST3A1, HSD11B1, HSD17B2, HSD3B1, HSPA12B, HSPA2, HSPB6, HSPG2, HTRA3, HYAL2, HYCC1, ICAM2, ICMT, ID1, ID3, IDO1, IDO2, IFI27, IFIT3, IGF1, IGF2, IGF2BP1, IGFBP2, IGFBP4, IGFBP5, IGFBP7, IHO1, IL33, INCA1, INMT, ISYNA1, ITGA1, ITGA2, ITGA3, ITGA9, ITIH5, ITM2B, ITM2C, JADE3, JAG1, JAG2, JAM2, JAM3, JCAD, JPH2, KANK4, KCNIP3, KCNJ8, KCNK3, KCNK6, KCNMB4, KCNQ4, KCNS3, KCNT2, KCTD15, KDELR3, KDR, KIAA0040, KIAA1217, KIF17, KIF1C, KIRREL1, KISS1, KITLG, KL, KLF15, KLHDC8B, KLHL42, KRT17, KRT18, KRT8, LAMA2, LAMA4, LAMA5, LAMB1, LAMB2, LAMC1, LAMC3, LCA5, LDB2, LENG1, LGALSL, LHFPL6, LIFR, LIMS2, LIN28B, LINGO1, LIPG, LOXL2, LPAR6, LRCH2, LRP6, LRRC10B, LRRC32, LRRC34, LRRC36, LRRTM2, LTK, LURAP1L, LZTS1, LZTS2, MAGEA11, MAGED1, MAGED2, MAGI1, MAP4K2, MAPK11, MAPK3, MAPK8IP2, MAPRE3, MAPT, MATN3, MCAM, MCF2L, MCMDC2, MDFI, MDK, MECOM, MEIS3, MEOX2, MEST, MICALL1, MMP15, MMP28, MMRN2, MOCS1, MPL, MRGPRF, MRI1, MRPL17, MRPL43, MRPS14, MRTFB, MSI1, MSRB3, MSX1, MTMR2, MTUS1, MVB12A, MXRA5, MYCT1, MYH11, MYL9, MYLK, MYO1B, MYO1C, MYZAP, N4BP3, NAA30, NAT14, NBDY, NCK2, NDN, NDNF, NDRG2, NECTIN2, NES, NEURL1B, NEXN, NFATC4, NFIB, NGFR, NHERF2, NID2, NIPAL1, NIPSNAP3B, NNAT, NOS3, NOTCH3, NOTCH4, NOVA2, NPDC1, NPIPB15, NPR1, NQO1, NR2F1, NR2F2, NR2F6, NRN1, NRSN2, NT5DC2, NT5E, NTHL1, NXN, NXPH3, NYNRIN, OAZ2, OLFM2, OLFML1, OR51E1, OR51E2, OSBPL10, P2RY1, P2RY14, P3H3, P3H4, PAG1, PAK4, PALD1, PALM, PALMD, PAMR1, PAPPA, PARD3, PARM1, PBX2, PCBP4, PCDH1, PCDH17, PCDH18, PCDHAC2, PCDHB11, PCDHB12, PCDHB13, PCDHGA10, PCDHGA2, PCDHGA6, PCDHGB5, PCDHGB6, PCDHGB7, PCDHGC3, PCGF2, PCOLCE, PCOLCE2, PCSK5, PCTP, PCYOX1, PCYT1B, PDCL, PDE3A, PDE5A, PDE8B, PDGFA, PDGFRB, PDIA5, PDLIM1, PDLIM3, PDLIM5, PDZD2, PEAR1, PECAM1, PEX6, PGM5, PHACTR2, PHGDH, PIP4K2B, PKIG, PKP1, PKP3, PLA2G2A, PLA2G5, PLAC1, PLAC9, PLAGL1, PLAT, PLCB1, PLCB4, PLCL1, PLEKHG1, PLK2, PLOD1, PLPP1, PLPP7, PLS3, PLSCR4, PLVAP, PLXNA2, PLXND1, PODXL, POFUT1, POPDC1, POSTN, PPFIBP1, PPIL1, PPM1F, PPM1L, PPP1R12B, PPP1R14A, PRAG1, PRDM6, PRDX4, PRELP, PREX2, PRICKLE2, PRKAR1B, PRKAR2B, PRR16, PRRG3, PRX, PRXL2A, PRXL2B, PSG1, PSG2, PSG3, PSG5, PSG7, PSG8, PTGFR, PTGR3, PTH1R, PTK2, PTK7, PTMS, PTN, PTP4A3, PTPRB, PTPRK, PTPRM, PUDP, PURA, PXDN, PXYLP1, RAB11A, RAB19, RADIL, RAI2, RALA, RALGAPA2, RAMP2, RAMP3, RAP2A, RAPGEF2, RAPGEF3, RAPGEF5, RARB, RASGRF2, RASIP1, RASL10B, RASL12, RAVER2, RBFOX2, RBMS2, RBP4, RCAN1, RCN1, RDX, RERG, RFTN1, RFTN2, RGN, RGS20, RGS6, RHOB, RHOC, RHOJ, RIMS3, RMND5B, RNF146, RNF152, ROBO4, ROCK2, RPS6KA2, RSPO3, RTN2, RUNX1T1, RUSC1, RWDD2B, S100A16, S1PR1, SAE1, SALL1, SAMD14, SAMD5, SCARB1, SCARF2, SCN7A, SEC14L1, SELE, SELENOH, SELENOM, SELENOW, SEMA3A, SEMA3F, SEMA3G, SEMA6D, SEPTIN11, SEPTIN4, SEPTIN8, SERPINH1, SEZ6L2, SFRP1, SGCB, SH3BGRL2, SH3PXD2A, SH3RF1, SHANK3, SHC2, SHE, SHROOM1, SHROOM2, SHROOM3, SHROOM4, SLAMF1, SLC16A12, SLC16A2, SLC1A1, SLC22A3, SLC25A25, SLC2A1, SLC2A10, SLC35G2, SLC39A7, SLC44A2, SLC44A4, SLC48A1, SLC52A2, SLC60A1, SLITRK1, SMAD5, SMAD9, SMTNL2, SNAI2, SNAPC3, SNAPIN, SNCAIP, SNCG, SORBS1, SORBS3, SOX17, SOX18, SOX7, SPAAR, SPARC, SPARCL1, SPINDOC, SPMAP2, SPNS2, SPON1, SPRY4, SPTAN1, SPTB, SPTBN1, SPTLC2, SSRP1, STC1, STN1, STOM, STOML1, STXBP6, SVIL, SYCE3, SYDE1, SYNJ2BP, SYNM, SYT3, TAC3, TAF1B, TAGLN, TANC1, TAOK2, TBC1D4, TBX2, TBX3, TBX4, TBX5, TBXA2R, TCEA2, TCEANC2, TCF15, TCF21, TCHH, TCIM, TDRP, TEAD2, TECPR2, TEK, TFPI, TFPI2, TGFB3, THRA, THSD1, THY1, TIE1, TINAGL1, TJP1, TLL1, TM4SF1, TM4SF18, TMC7, TMEM100, TMEM106C, TMEM129, TMEM132E, TMEM200B, TMEM204, TMEM26, TMEM266, TMEM44, TMEM59, TMEM74B, TMEM87B, TNFAIP1, TNFRSF10D, TNFSF10, TNNT3, TP53INP1, TPM1, TPM2, TRAPPC3L, TRIP6, TRPC3, TRPC6, TRPM4, TSHZ1, TSPAN11, TSPAN12, TSPAN15, TSPAN18, TSPAN6, TSPAN9, TSR3, TUBB8B, TUSC1, TXNDC5, TXNIP, UACA, UGDH, UNC5B, USHBP1, USP26, USP9Y, VAMP5, VANGL2, VASH1, VASN, VAT1, VCL, VEGFC, VPS33A, VWA1, VWF, WARS1, WASL, WFDC1, WNT2, WNT2B, WNT3A, WNT6, WRNIP1, WWC3, WWTR1, XAGE2, YPEL2, YWHAH, ZBTB12, ZBTB22, ZBTB26, ZBTB46, ZC3HAV1L, ZCCHC24, ZDHHC1, ZFTA, ZNF185, ZNF366, ZNF428, ZNF436, ZNF521, ZNF559-ZNF177, ZNF560, ZNF662, ZNF689, ZNF843, ZP2
